Gene lists read by software from the paper's tables and supplementary files (Rummagene). Names were converted to human gene symbols, whatever the organism studied; row order is not kept.

Genes (1002): A2M, AADAC, AASS, ABAT, ABCA13, ABCA6, ABCB11, ABCC2, ABCC3, ABCC9, ABCD3, ABCG5, ABCG8, ABHD2, ABHD3, ABHD6, ABL2, ABLIM1, ABTB2, ACACA, ACACB, ACAD11, ACAT1, ACAT2, ACLY, ACMSD, ACOX2, ACSF2, ACSL1, ACSL4, ACSL5, ACSL6, ACSM2A, ACSM2B, ACSS2, ACSS3, ACTR3, ACVR1B, ADAM19, ADAMTSL1, ADAMTSL3, ADCY9, ADGRA3, ADH1A, ADH1B, ADH4, ADH6, ADIPOR2, ADRA1A, ADRA1B, AFF3, AFF4, AFM, AGAP1, AGMO, AGPAT3, AGT, AGTR1, AHI1, AHR, AIFM2, AK4, AKR1C1, AKR1C2, AKR1C8, AKR1D1, ALAS1, ALB, ALDH1A1, ALDH1A2, ALDH1L1, ALDH2, ALDH3A2, ALDH4A1, ALDH6A1, ALDOB, ALPK2, ALPK3, AMD1, AMDHD1, AMOTL1, ANAPC16, ANK3, ANKH, ANKRD36, ANKS1A, ANKUB1, ANO1, ANXA11, ANXA2, ANXA4, ANXA5, AOX1, APBA1, APBB1IP, APBB2, APLP2, APOA2, APOA5, APOC1, AQP3, AQP9, ARG1, ARHGAP21, ARHGAP24, ARHGAP35, ARHGEF18, ARHGEF28, ARID1A, ARRB1, ARRDC4, ARSB, ASB13, ASL, ASPG, ASPH, ASPSCR1, ASS1, ATF3, ATG2A, ATOH8, ATOSA, ATP11A, ATP11B, ATP11C, ATP13A3, ATP13A4, ATP1A1, ATP1B1, ATP9A, ATXN2, ATXN7L1, AUTS2, B2M, BAAT, BAIAP2L1, BCKDHB, BCL2, BCL2L1, BCL6, BCL7A, BCO2, BCR, BDH2, BHMT, BICC1, BMAL2, BMPR2, BNIP2, BTG1, C4BPA, C5AR1, C8B, C9, CABLES1, CACHD1, CACNA1D, CADM1, CALM2, CAMK1D, CAPN12, CARMIL1, CASR, CAST, CAT, CBLB, CCDC198, CCND1, CCND3, CCSER2, CD164, CD36, CDA, CDC123, CDC37L1, CDH1, CDK6, CDKN1A, CEACAM1, CEBPB, CECR2, CEMIP2, CERS6, CES1, CES4A, CFAP210, CFAP221, CFH, CFHR2, CFHR3, CHD9, CHKA, CHST9, CLASP1, CLDN1, CLMN, CLPX, CNKSR3, CNTLN, CNTN4, COBLL1, COL27A1, CP, CPB2, CPD, CPEB3, CPED1, CPM, CPN1, CPNE8, CPQ, CPT1A, CRIM1, CRP, CRY1, CRYL1, CTBP2, CTNNA3, CTNND2, CTPS1, CXADR, CXCL2, CYB5A, CYFIP2, CYP1A1, CYP1A2, CYP2A6, CYP2A7, CYP2C18, CYP2C19, CYP2C8, CYP2C9, CYP2E1, CYP3A4, CYP3A7, CYP4F12, CYP4F3, CYP51A1, DAAM2, DAB2IP, DCDC2, DCXR, DDIT4, DDR2, DDX5, DHCR7, DHTKD1, DIAPH2, DISP1, DNAAF9, DNAJB6, DNMBP, DOCK5, DOCK8, DOK6, DPF3, DPP10, DPP4, DSCAML1, DSP, DST, DTNA, DTX1, EBNA1BP2, EBP, ECE1, ECM2, EEPD1, EFHD1, EHHADH, EIF1, EIF5, EIF6, ELF3, ELOVL2, ELOVL5, ELOVL6, ELP1, ENAH, ENPP1, ENPP2, EPAS1, EPB41L1, EPB41L2, EPB41L4A, EPB41L4B, EPHA2, ERICH5, ETNK1, ETNK2, ETS2, EVA1C, EVL, EXPH5, EXT1, EYS, F10, F11R, FAAH2, FABP1, FADS1, FADS2, FAM107B, FAM133B, FAM169A, FAM184A, FAM20A, FAM20C, FAM3C, FAM9B, FANCC, FARP1, FASN, FAT1, FBP1, FBXO42, FDFT1, FDPS, FGD6, FGF13, FGF14, FGFR2, FGL1, FHIP1A, FKBP5, FLNB, FLVCR1, FLVCR2, FMNL2, FMO3, FNDC4, FNIP1, FNIP2, FOSB, FOSL2, FOXJ3, FOXN3, FOXP2, FRAS1, FRMD6, FST, FTL, GADD45G, GALNT18, GALNT2, GAREM1, GARRE1, GC, GCDH, GCH1, GDA, GDPD4, GFRA1, GLCE, GLDC, GLIS3, GLS, GLS2, GLT1D1, GLUD1, GLUL, GLYAT, GLYATL1, GNA13, GNAI1, GNB5, GNMT, GOLT1A, GOT1, GPAM, GPC5, GPC6, GPCPD1, GPHN, GPRIN3, GPT2, GRB10, GRB14, GREB1, GRHL2, GRHPR, GRK3, GRK5, GRM8, GULP1, GYS2, H3-3B, HABP2, HAL, HAO1, HECTD4, HERPUD1, HES1, HIBADH, HIVEP1, HKDC1, HLF, HMGCR, HMGCS1, HMGCS2, HNF1B, HNRNPL, HOMER1, HOMER2, HOOK2, HPD, HPGD, HS1BP3, HSD11B1, HSD17B11, HSD17B2, HSD17B4, HSD17B6, HSD17B7, HSDL2, HSPA8, HSPE1, HSPG2, HSPH1, ID1, IDH1, IDI1, IER2, IER3, IFNGR1, IFT43, IFT81, IGF1, IGF2BP2, IGFBP4, IL15RA, IL1R1, IL1RAPL2, IL4R, INPP1, INSIG1, INSIG2, INTS6, IQGAP1, IQGAP2, ISM1, ITGAV, ITGB1, ITGB5, ITGB8, ITPR2, JUNB, KALRN, KANK1, KCNK1, KCNK5, KCNMA1, KCNS3, KCNT2, KDM2A, KDM2B, KHDRBS1, KIAA0930, KIAA1217, KIAA1671, KIAA1958, KIF13A, KIF16B, KIFC3, KLF9, KLHL25, KLHL29, KLHL5, KMO, KRT18, KRT8, KYAT3, LAMB1, LAMC1, LARGE1, LARP1, LDLR, LDLRAD4, LEPR, LGR4, LGR5, LIMCH1, LIMS1, LIN7A, LIPG, LITAF, LMBRD2, LMNA, LNPK, LONP2, LPA, LPGAT1, LPIN1, LPIN2, LRG1, LRIG1, LRMDA, LRP6, LRRC7, LSM14A, LSS, LTBP1, LURAP1L, MACC1, MAGI2, MAGT1, MAML2, MAML3, MAOA, MAP1LC3B, MAP2, MAP3K21, MAP3K5, MAPK10, MAST2, MAST4, MBL2, MBP, MCC, MCL1, MDM2, MED14, MEGF9, MEIS2, MERTK, MET, MGLL, MICU1, MINK1, MKLN1, MLIP, MLLT10, MLXIP, MLXIPL, MORF4L1, MSI2, MSMO1, MST1, MTCL1, MTHFD1, MTHFD2L, MTHFR, MTSS1, MTTP, MTUS1, MTUS2, MUC3A, MVD, MVK, MYH9, MYLK, MYO10, MYO16, MYO1B, MYO1E, MYOM1, MYRIP, NAALADL2, NADK, NADK2, NAMPT, NAV2, NBEA, NBPF15, NCALD, NCK2, NCKAP5, NCOA2, NDFIP2, NDRG1, NEBL, NEDD4L, NEDD9, NFATC3, NFIA, NFIB, NFIC, NFIL3, NFKBIZ, NHSL1, NKD1, NOCT, NOL4L, NOS1AP, NOTCH2, NOTUM, NPAS2, NPC1, NPTN, NR6A1, NRG1, NRG3, NRG4, NRIP1, NRP1, NSD1, NSUN6, NTN1, NTN4, NUBPL, NUFIP2, NUGGC, OAF, OAT, ODC1, OSBPL9, OSMR, OTC, OTUD7B, P4HA1, PACRG, PAH, PANK3, PANX1, PAPSS2, PARP14, PAWR, PBX1, PCDH9, PCK2, PCLO, PCM1, PCMT1, PCSK9, PDCD4, PDE4D, PDE7A, PDE7B, PDGFC, PDGFD, PDIA5, PDK4, PDLIM1, PDLIM5, PDXK, PDZK1, PEAK1, PEBP1, PELI1, PEPD, PER3, PEX6, PFKFB1, PGCKA1, PHC3, PHF8, PHLPP1, PHYKPL, PIEZO2, PIK3C2A, PIK3C2G, PIK3R1, PIP4K2A, PIR, PITPNC1, PITPNM2, PKHD1, PKP4, PLCB1, PLCL1, PLEKHA4, PLEKHA6, PLEKHG1, PLIN1, PLOD2, PLPP1, PLS3, PLSCR4, PNN, PNPLA3, PNRC1, POGZ, POLR1E, PON1, PON3, POR, PPARA, PPARD, PPARG, PPFIBP1, PPFIBP2, PPM1L, PPP1R1C, PPP1R3B, PPP1R9A, PPP2CA, PPP2CB, PPP2R3A, PPP2R5E, PPP3CA, PRAG1, PRDX6, PRG4, PRICKLE2, PRKAG2, PRKD1, PROZ, PRR14L, PSAT1, PSD3, PTGR1, PTPN14, PTPN2, PTPN3, PTPRD, PTPRG, PTPRH, PTPRM, PTS, PZP, RAB11FIP3, RAB17, RAB27A, RAB3B, RAB3IP, RABGEF1, RAD23B, RAD54L2, RALGAPA1, RALYL, RAPGEF4, RAPGEF5, RAPH1, RASD1, RASGEF1B, RASSF4, RBBP8, RBMS1, RBMS3, RBP4, RBPMS, REL, RELL1, REPS1, REV3L, RFFL, RFX2, RFX3, RGN, RGS7BP, RHBG, RHOBTB1, RHOBTB3, RIC8B, RIGI, RND1, RNF19A, RNF217, RNPC3, ROBO2, ROCK2, RORC, RPS6KA3, RRAS2, RSU1, RTTN, RUNX1, RUSC2, RXRA, RYBP, SAMD12, SAMD4A, SAMD5, SARAF, SARDH, SC5D, SCAI, SCARB1, SCD, SCLT1, SCML4, SCN9A, SCP2, SDC2, SDS, SDSL, SEL1L3, SELENOI, SELENOP, SEMA5A, SEMA6D, SEPTIN11, SERPINE1, SETBP1, SETX, SFPQ, SFXN1, SFXN2, SGCE, SGK2, SGMS2, SH3RF1, SH3RF2, SH3YL1, SHB, SHLD2, SHMT1, SLC12A2, SLC13A3, SLC13A5, SLC16A10, SLC16A12, SLC16A7, SLC17A4, SLC1A2, SLC20A1, SLC22A1, SLC22A10, SLC22A15, SLC22A3, SLC22A7, SLC25A13, SLC25A18, SLC25A3, SLC25A33, SLC25A37, SLC25A51, SLC27A2, SLC2A13, SLC35F3, SLC38A1, SLC38A3, SLC43A3, SLC47A1, SLC4A4, SLC5A1, SLC67A1, SLC6A12, SLC7A2, SLCO1B1, SLCO1B3, SLCO2B1, SLCO3A1, SLCO4C1, SMAD3, SMARCA1, SMC5, SMCO4, SMURF1, SNTG1, SNX1, SOBP, SORBS2, SORCS2, SORD, SORT1, SOX4, SOX5, SOX6, SPAG1, SPATA6L, SPATS2L, SPG11, SPRY2, SPSB1, SQLE, SQOR, SRD5A2, SREBF1, SREBF2, SRGAP1, ST18, ST3GAL6, STARD13, STAT3, STAT4, STAT6, STK33, STK39, STK40, STOX2, SUGCT, SULF1, SULF2, SULT2A1, SUMF1, SUPT3H, SYBU, SYNE1, SYNE2, SYNJ2, SYT17, SYT7, SYTL4, TACC1, TAFA5, TARBP1, TASOR2, TAT, TBC1D1, TBC1D14, TBC1D2B, TBC1D8, TBX3, TCF7L1, TCIM, TEC, TENM1, TENM2, TENM3, TENT5A, TES, TF, TFPI, TGFBR2, TGFBR3, TGM2, THADA, THRSP, THSD4, THSD7A, TLCD4, TLE3, TLN2, TM4SF4, TMEM123, TMEM135, TMEM150C, TMEM156, TMEM263, TMOD3, TMPRSS2, TNFAIP8, TNFRSF10B, TNFRSF10D, TNFRSF19, TNFRSF1A, TNFRSF21, TNIK, TNRC18, TNRC6A, TNS3, TOX, TOX3, TP53BP2, TP53INP1, TPM1, TPM4, TPRG1, TPST1, TRAK1, TRAM2, TRPM3, TRPM7, TSHZ2, TSKU, TTC38, TTC39C, TTC7A, TTPA, TUT7, TXK, TXNRD1, UBE2D2, UBE2D3, UGCG, UGT2B4, UNC93A, UPB1, UPF2, UPP1, UROC1, USP31, USP32, USP43, VCL, VMP1, VNN1, VPS37B, WASHC4, WBP1L, WEE1, WNK2, WNK3, WSB1, WWC1, WWP1, WWTR1, XDH, XPO1, XRN1, YBX3, YWHAZ, ZBTB16, ZBTB20, ZBTB48, ZC3H12A, ZC3H12C, ZC3H13, ZC4H2, ZCCHC24, ZFAND5, ZFP1, ZNF19, ZNF385D, ZNF438, ZNRF1, ZNRF3, ZSWIM5, ZSWIM6, ZYG11B, ZYX
Column: mmc2.xlsx-zonation_pre_engraftment-gene
Caption: the differentially expressed genes between the zones on both populations can be found in **Table S1**  Table S1. Differentially expressed genes between the zones on all the analyzed human hepatocyte nuclei before and after engraftment

Genes (279): A2M, ABCA10, ABHD2, ABI2, ACACB, ACAT2, ACMSD, ACOT12, ACSL1, ACSS2, ACSS3, ADH4, ADRA1A, ADRA1B, AFM, AGXT, AKR1D1, ALB, ALCAM, ALDH1L1, ALDH2, ALDOB, AMACR, ANGPTL4, AOX1, APBA1, APOA1, ARG1, ARHGEF28, ASPG, ASPSCR1, ASS1, ATP11C, AUTS2, BICC1, CACHD1, CAMK1D, CAPN12, CASR, CCDC198, CD36, CDC42BPA, CDH1, CDK6, CERS6, CHST9, CMYA5, COBLL1, CPPED1, CPS1, CPT1A, CTNNA3, CTNND2, CTXND1, CYP1A2, CYP2A6, CYP2A7, CYP2B6, CYP2C18, CYP2E1, CYP3A4, CYP3A43, CYP3A5, CYP3A7, CYP51A1, CYP7A1, DAPK1, DAPK2, DDX5, DPF3, DPP4, DSCAML1, DTNA, DUSP1, EEIG1, EEPD1, EGFR, ELOVL2, ELOVL6, ESR1, EXPH5, EXT1, FABP1, FADS1, FADS2, FASN, FBP1, FBXO31, FDFT1, FDPS, FGA, FGB, FGD4, FGF2, FGG, FMO5, FN1, FRMD3, FRY, FXYD2, G6PC1, GCH1, GDA, GHR, GLDC, GLS2, GLUL, GPAM, GPC5, GPLD1, GPT2, GRID1, GRIN2B, GRIN3A, GRM8, GSTA1, HAAO, HAMP, HAO2, HGD, HMGCS1, HOMER2, HRG, HSD17B13, HSD17B2, HSD17B7, IDI1, IGFBP1, IGFBP2, IL1RAPL2, INHBC, INSIG1, JAZF1, KANK4, KAT2B, KCND3, KCNJ3, KCNS3, KCNT2, KDM8, KMO, KYAT1, LDLR, LEPR, LGR4, LGR5, LIPG, LRMDA, LRP1B, LRRC28, LRRTM3, LSS, MAGI2, MAST4, MAT1A, MCC, MED12L, MFSD2A, MGAT5, MLIP, MSMO1, MT2A, MTUS2, MVB12B, MYO1E, MYRIP, NAV2, NEDD4L, NINL, NKD1, NOCT, NOTUM, NRG1, NRG3, NRIP1, NRP1, NRXN3, OSGIN1, PARD3B, PCK1, PCSK6, PDK4, PDLIM5, PGCKA1, PID1, PIK3C2G, PKP4, PLCZ1, PNPLA3, PPARGC1A, PPFIBP1, PPP1R3C, PPP1R9A, PRKCE, PRKD1, PSD3, PTP4A1, PZP, RALYL, RANBP3L, RAPGEF5, RAPH1, RBMS1, RBPMS, RDX, RERGL, RHBG, RHOBTB1, RNF43, RRBP1, RUNX1, SAMD4A, SCART1, SCD, SCN3A, SEMA5A, SEMA6D, SGIP1, SHTN1, SIK3, SLC16A7, SLC17A1, SLC17A3, SLC1A1, SLC22A1, SLC22A23, SLC22A7, SLC25A18, SLC2A9, SLC38A4, SLC41A2, SLC45A2, SLC4A4, SLC7A2, SLC7A5, SLCO1B3, SLCO2B1, SMAD9, SNCAIP, SNTB1, SNTG1, SORBS1, SORBS2, SORCS2, SPRYD4, SQLE, SRD5A2, SSBP2, ST3GAL6, SVIL, SYNE1, TAT, TBX3, TCF7L1, TDO2, TENM1, TENM2, TF, THRSP, TJP1, TMEM117, TMEM154, TMEM45B, TPRG1, TRPM3, TSHZ2, TTC6, UGCG, UROC1, UST, VNN1, WDPCP, ZDHHC14, ZNF385B, ZNF385D, ZNF407, ZNF710, ZNRF3, ZSWIM5
Column: mmc2.xlsx-zonation_after_engraftment-gene

Paper: PMC9860073
